Paper: PMC7247160
Gene lists read by software from the paper's tables and supplementary files (Rummagene). Names were converted to human gene symbols, whatever the organism studied; row order is not kept.

Column: ijms-21-03118.nxml--Unnamed_1
Caption: glycosylases belong to several major structural superfamilies and have different, sometimes overlapping, substrate specificities (**Table 1**)  Examples of DNA glycosylases found in humans, Escherichia coli, and other speciesUngTDGSMUG1NTHL1OGG1MUTYHNeiNEIL2NEIL3Tag
Genes (8): MUTYH NEIL2 NEIL3 NTHL1 OGG1 SMUG1 TDG TMED7
